Paper: PMC7933538
Source: Rummagene, which extracts columns of genes from supplementary tables. Genes are given as human symbols even where the study used another organism, and not in the table's order.

Column: main.nxml--Gene
Genes (62): ACTB, ACTBL2, ALDOA, ANXA1, ANXA2, ATP5F1A, ATP5F1B, CAST, CNBP, CTTN, DLAT, DLST, DSP, DUT, EEF1A1, EEF1B2, EIF4A2, ENO1, FASN, FTH1, GAPDH, GOT2, GSTP1, H1-2, H4C1, HNRNPA1, HNRNPK, HSP90AA1, HSP90AB1, HSPA1A, HSPA5, HSPA8, HSPA9, HSPD1, LDHA, LDHB, LMNA, NASP, NUCLEOLIN, P4HB, PCBP1, PHB2, PKM, PPIB, PRDX1, PRMT1, RPL18, RPL4, RPS3, RPSA, SERPINC1, SFN, SLC25A5, SUB1, TAGLN2, TPI1, TPM3, TUBA1B, TUBA1C, TUBB, TUBB4B, YWHAZ

Column: mmc3.docx-0-Table_S1_Proteins_identified_in_eluates_from_DMSO_treated_normoxic_cells_using_LC-MS_MS
Caption: Multimedia component 3
Genes (5): CTTN, GAPDH, H1-2, HSP90AB1, TPI1

Column: mmc3.docx-1-Table_S2_Proteins_identified_in_eluates_from_N3-AZA_treated_normoxic_cells_using_LC-MS_MS
Caption: Multimedia component 3
Genes (13): ACTB, CFL1, CTTN, ENO1, H1-2, HSP90AA1, HSP90AB1, HSPD1, LDHB, PRDX1, RPL31, SUB1, TUBB

Column: mmc3.docx-2-Table_S3_Proteins_identified_in_eluates_from_DMSO_treated_hypoxic_cells_using_LC-MS_MS
Caption: Multimedia component 3
Genes (9): ENO1, GAPDH, H1-2, HSP90AB1, HSPD1, LDHB, PRDX1, TUBB, YWHAZ
